Paper: PMC12126095
Gene lists read by software from the paper's tables and supplementary files (Rummagene). Names were converted to human gene symbols, whatever the organism studied; row order is not kept.

Column: peerj-13-19391-s005.xlsx-OE_SK4_vs_NC_Sig_DEG-Symbol
Genes (53): TEKT3 MAGEA2B ODAD4 C13orf42 PRAMEF2 SCAND3 TSHZ3 EPB41L3 TEK VPS13A SLC29A4 DLX4 OR51I1 KALRN ADAM21 H1-3 TERB1 NTSR1 TMEM255B POU5F1B FGF20 CCDC187 GTF2IRD2 CCL4L2 CYP7A1 CYP2W1 NCKAP5 COXFA4L2 DNAJC5B VTCN1 IL16 HENMT1 RPH3A CCDC146 FATE1 FBXL22 NPIPB11 MEOX1 DCST1 ACTBL2 C17orf113 CPNE9 RXRG SPRR1B CXCL14 MSX1 NPIPA7 EDN1 C6orf163 NXPH4 INTU TXNDC2 KCNN4

Column: peerj-13-19391-s007.xlsx-OE_SK4_vs_NC_NIR_RAS_p0_05-Unnamed_50
Genes (1035): PKD1 METTL15 NIN TMEM222 ZSCAN32 MTHFD2L CSTPP1 RPL23 NQO2 PTPA RBPMS RPL13A PHYKPL MYL6 RCC1 WDR43 DRC9 PLA2G15 AARSD1 DTNB NR2C1 SRD5A3 OGFOD2 GLMN LUC7L2 JADE2 UPF3A DYNLRB1 TMEM14B CTBP1 PRR5 NSRP1 CTDNEP1 ANAPC15 HNRNPD DDX60L ARFRP1 VCF2 OGG1 SNX7 MAN1B1 MLF1 DERL2 ZNF562 STARD3 BCL7B ZNF250 USP19 CTTN KLHL20 BOD1 TERF2 CCDC66 MDK PHF19 ASNS REX1BD LRRFIP2 SLC43A1 PGLS SOCS7 ZNF814 HSCB SPOP SIVA1 RAD51AP1 RABEP1 ACOX1 TRIM39 SERPINB6 LZTS2 PDCD6 WASHC3 POLR1D CYP2R1 AKTIP KMT2C TCTN1 ZNF8 NBDY HDAC5 IK CDK2AP2 HDAC3 EIF1AD BUD23 CTNNB1 ORC3 DPM1 FASTKD3 POLR2H RNF31 SMNDC1 PIP4K2A IKBKE JPT2 ZNF7 TANGO2 STK36 CHMP3 PLEKHG4 OS9 DERA C1GALT1 KDM5C UBE2D3 SPG7 ZSWIM8 RALY TUBB2A SRRM2 BKGD STAR WDR81 ISCU SLC44A3 SSH2 COPS7B TTC12 GMIP GABRE CNPY3 KCNK1 PARP3 C6orf52 ZRANB2 PCYT2 SUMO1 COX7C COPS3 PPA2 TMEM14C BCORL1 ZNF611 CTNND1 PLEKHA4 PPP1R9B PRR5-ARHGAP8 RLIG1 ACTA2 GRAMD1A SLC67A1 PRR3 TMC5 EXOC2 IL15RA CKLF TBXAS1 MRPL21 DHRS4L2 SNX2 APOL2 AURKB MICOS10 BRD2 RALGAPB LETMD1 SLC35A2 MAGEA2 GTF2A2 GTPBP8 SPRED3 AGO3 ADCK2 POLG2 NME4 PHB1 SCRN3 SUMF2 VRK1 DNM2 GOLIM4 UBXN11 EIF4A1 LMAN2 GABARAPL1 ELOVL1 HARS1 ZSCAN25 TTLL11 MMAB GALK2 FBH1 PPT2 NDUFB7 LAMP2 FAM3A MAP3K4 KIFC3 DROSHA DBNDD1 TYK2 NPIPA9 LMBR1L MRPL53 NME6 MAZ TRIM28 FBXO44 CHD8 ABHD3 RBBP5 MRPL20 RPL23A TNIP1 HDAC10 IRAK1 SRPRA NSD2 NAGK VRK3 MROH6 PTP4A2 MFGE8 SELENOT FAF2 DBNDD2 NLRP1 SNTG1 SDHAF3 CENPT SF3B3 PUM1 TMEM107 HPCAL1 MRPL19 NINJ2 CHFR MYO10 ASXL1 MOCS1 MILR1 IGFLR1 FBXO7 SIRT6 PPP6R3 MCTP1 ELMOD3 OAZ3 VPS52 IMMP1L CLPX TMEM134 CCDC88C CYB561D2 SLC29A1 AMPD2 SRD5A1 PLA1A RPS3 ZNF680 TPGS2 FBXO4 SNAP23 NPRL2 HPS1 PMP22 PRPF31 WBP1 CEP85 LARP6 DGLUCY SPAG5 CD74 GOT2 GFUS SSR4 EPN1 SMARCAL1 EXOC7 ZNF207 TAF2 RUSC1 CFAP20DC KRT7 ZDHHC16 CHP1 NDEL1 METTL25B MTX1 PLCG2 ETV1 MTRR MRPL35 RPLP0 SPG21 RABGEF1 METTL22 CCDC107 NDUFA5 ADAM15 MYEOV KLC1 ZFYVE9 RNASEH2B LPCAT3 PAFAH1B3 PRXL2B PEX10 USP54 NDUFA2 TMEM259 IQSEC1 GPS2 ZNF384 YAF2 ZNF431 PAEP UMAD1 GRAMD2B PXMP4 RNASEK ADH5 AGPAT3 EXOC1 TRAPPC12 CHID1 SLC43A3 ZSCAN2 TCF20 CYB5R1 SRPRB LPCAT1 FAM193B KTN1 RNF44 USO1 HSF1 NAA20 IRF3 LRRC28 NHEJ1 SIL1 L1CAM CACNB3 YY1AP1 IGFBP6 SRSF3 HNRNPA2B1 EHMT1 FHL1 ADCY6 ARMC10 CYTH2 NOL11 NPL PCBP2 ALG12 SHH RNF14 ZNF573 TMEM106B SCARB1 RPSA CEP192 ETV6 CSTF1 AMDHD2 APEX1 IFIT3 FANCI CES1 PPP1R2 PORCN NIPA2 GATA2 IRAK4 KNSTRN CSNK1D TTC39A MUC4 PRKAA1 ESS2 H2BC5 SIGMAR1 BCL9L ITGAV TBC1D31 ATP6V1F CEP131 CTNS RPAP3 GCAT TSEN2 SRGAP2 GUK1 AGK ZNF3 SYNGR4 CIZ1 PTPRK ZDHHC5 TANK C1RL PAPLN WDR83 PLEKHB2 CDC45 DDX50 NEK11 STAT1 EIF3I YARS1 EIF1 PTMS SLC7A6 TMEM116 NKD2 MED4 ANXA2 GTF3C5 ARHGEF9 LSS YBX3 DBP PCK2 YTHDF1 C6orf132 PON3 RPS19 POMT1 MASTL ARL16 EPB41 NFKBIZ MVB12A DHPS SLC66A1 MKS1 SETD9 CNOT2 ETFRF1 MXD4 IDH3B BAIAP2L2 TMEM94 ZNF581 AGPAT2 YIPF4 RMND1 CCDC188 NDUFAF2 CD46 MAGEA6 ZNF639 RBM23 ARMC8 CTC1 MEIS2 SPATS2L DCTN2 TTC23 FJX1 SLC6A12 MICA UBC ZNF517 DDHD2 ILF3 WDR54 PLGRKT DNAJC19 MRPL48 ATG12 SYS1 MISO1 PHB2 CLYBL TP53I3 SIRT7 CMC1 DGKZ SUDS3 ATP13A2 ZNF35 ADAM22 FCF1 RBM33 AGBL2 FYRD1 SDHAF2 C19orf25 CTU2 STX11 DNM1 EFCAB14 BDH1 HEXD SPIDR ZNF490 BTN3A3 AKIP1 THAP3 DTYMK ENTPD4 ACSF2 SDF2 R3HCC1L TYMP TNFRSF12A UBR5 UQCC6 ORC5 MRPS16 NUP54 SEC22C TARBP1 GPATCH4 ASCC2 MGAT1 IRF7 ANKS3 KCTD20 PRMT7 U2AF1L4 CASP7 FUT2 RNF181 PINX1 CNOT1 TCF7L2 NUMB MCM9 WDR41 PPP4C NUBP2 SEC31A ZNF444 CARD6 CAP1 BCAP29 TRMT44 BROX LARP1B ZNG1E UBTF RPL22L1 NOP16 TRPM4 MIB2 PEX5 DMTF1 USP32 UBOX5 RIC8A BTBD16 SFT2D1 ITSN1 COPS2 WFDC3 TMTC1 TRNAU1AP DIS3L2 TSPAN6 USP39 LGMN ING4 HDDC2 ANAPC5 NEURL3 NDUFAF6 LRP8 LTAP1 SOX13 TNNT1 ECSIT EFHD2 UBE2T TDP1 TEDC1 TRPT1 ZFAND1 ST3GAL3 ZNF576 INO80C MED25 CGRRF1 ERAL1 SCNN1A ARPC4 ENTREP3 VWA1 ASMTL LCMT1 JHY LSM14A PPOX RCOR3 NUP85 TMCO4 SNX5 FKBP9 TOR3A LAMTOR4 SCMH1 DMPK SUB1 ZBTB44 PSMG3 HAUS8 NUFIP2 REXO1 ELOC STK25 USP33 PRUNE1 PDHX CMC4 PPHLN1 PRC1 STAP2 SLC35H1 NLRC5 ALKBH6 PRPF40A PPIG EML2 ORAI1 KRT8 COA1 NUP62 ADISSP ATXN7L1 SAE1 EP400 ST3GAL4 SLC20A2 MSANTD3 RRAD CIRSR LSM1 DRC4 PAQR5 TCF25 FAM120AOS KRTCAP2 CCL26 NAP1L1 ZSWIM7 UBE2J2 JUP LGALS9 TXNL4A KDM1A AAR2 RNASE4 SMARCC2 LHFPL2 PRKACA ASCC1 ANAPC7 PSORS1C1 EIF2B4 TSG101 UBL7 TJAP1 RAB34 HYOU1 CDC42SE1 TROAP RPL5 ENO2 EIF4G1 DUS4L MDN1 HSF4 IP6K2 TEX30 MAPK8 MAN2A2 ENO1 TMEM161A TUBB NUTF2 GRB10 WDR27 ELP2 SHMT2 CHRNB1 MGRN1 FAM156A SRA1 IL32 TATDN2 UGGT2 NASP CAPN10 MPDU1 LIN37 RBM39 RPUSD1 AFF1 ZNF544 TMEM44 TTLL5 OAS1 ATP6V1E1 DDX5 MECP2 P4HB PCBP4 PAWR CIMAP1B ARHGAP26 ACD APOLD1 IFTAP MAGOHB CDV3 ZYG11A PI4KB RBM41 CFAP119 ACTR3B COQ6 CRIM1 TASOR BRD9 BUD31 PRCC EEF1D NT5C3B MANBA PIH1D1 CHRNA5 TMEM11 TIMM50 KLRG1 USP16 HMGA1 TVP23C PGBD1 P2RY6 MRPL40 HROB INTS14 MED15 NUDCD2 PPP4R3B NTAQ1 ITGB3BP SLC7A7 INPPL1 TRIM26 TBC1D22A MLKL CWF19L1 OPHN1 PHC2 TEX264 SLC2A8 P4HA2 ETFA FMC1 EIF4H PKIG ZNF644 KAZALD1 RBM6 AKT1 GTF2I SHC1 TM2D1 TBCB CARS2 GPR107 DISP1 MMS19 ZNF778 TRIM5 ATP8A2 HRAS CHCHD6 OCIAD1 PEX26 KLHDC4 TRAPPC3 STX3 FMR1 PHF1 MRPS28 SMUG1 MARK3 MYADM C2CD3 TSNARE1 CERS5 UGT1A10 KANSL2 KLHDC8B SERPINA1 MCM7 SUN1 FHIT MSH5 XYLB CHEK2 AEBP2 SMYD3 MUC5B TRIP10 FAM135A RNFT2 MARCHF2 LENG8 CAMTA1 MACIR CEACAM1 GCC2 COL4A6 INTS12 HTATSF1 JKAMP STRA6 MLLT10 TSEN54 UBAP1 ZNF580 ZNF219 ZGPAT PSMC2 GALNT11 MON1A TXNRD1 SLC15A3 SNX25 LDHA HP1BP3 NABP2 ITGB5 RFC4 DAGLB TXNDC17 RPS18 NBPF8 TMEM59 CDK6 PEX16 PAM RUNX1 ZNF142 CCDC77 AIMP2 SNX27 PSRC1 ODF2L NUDT13 DEF8 MAPK12 FPGS FUOM PAOX MTHFSD GOLGA3 SCYL3 STAT3 GRIN1 RPS6KB2 PAQR4 HNRNPA1 TPP2 SCLY BIRC5 DUSP28 POLD4 VPS29 TOMM40 TAMM41 TMEM87A ZFP64 PAK4 LDHC MBIP LAMA3 OSGEP TRAPPC4 AHNAK RETREG2 MFSD8 ASAH1 ISY1-RAB43 CREM CIRBP IRS1 DMTN RPP21 WDR5 NOL3 ATXN2L ARSL SLC39A9 RHOQ CDKN2A IFI16 GSTA4 PEX2 IFITM1 CHD4 ZNF783 NAA30 MDC1 EBPL ZNF780B CALHM2 KARS1 SARNP FDXR UBE3B HEXA COQ9 IFI27L1 TEAD2 SMAD6 IPO4 NMRK1 NIPA1 POLR3G H2AC6 CDIP1 CCDC78 KLC2 STX8 HDGF CARS1 ZDHHC7 CHKA SLC12A8 EPS8L1 MRPL18 IRGQ ITGB1BP1 RPS6KC1 B4GALNT1 HACD4 EFNB2 ABHD10 CENPS-CORT THOC2 DBI CAPG MRPL55 RUFY1 ZNF880 TRAF3IP2 POLD3 PPP1CA ABCF2-H2BK1 RAB37 TUFT1 ARFIP1 PIF1 EXOSC1 AMPD3 SNRPN CD44 CEP63 SDR39U1 POFUT2 RPP14 OXLD1 NT5E DAP3 UGP2 SPPL2B ABCB7 VRK2 SP100 TMEM106C IFT43 AKAP1 CUTC ZNG1A MGME1 ZNF195 ZSCAN21 PRRC2C PEX13 SLC25A29 ELF2 PEX6 LITAF IGFN1 MCM3AP SSNA1 RNPEPL1 MELTF ATG7 STYXL1 PIGQ S100A1 IKBKG RANBP1 BOLA3 GSTP1 FAN1 ZNF749 CCDC198 EIF5 ZNF226 DPH7 PXN TELO2 DDX11 PRIMPOL NLRP2 RFXANK INO80B TBC1D22B BCAP31 CMC2 MGLL DCTD RFC5 NRM SH2B1 CYP2C9 HMGCR POLM MYBBP1A CNBP CSPP1 PFDN5 ZNF761 GTF2IRD1 SERPINH1 HMGN1 OPA1 CHPT1 FANCC ARIH2 STX2 NPM2 FUZ SLC25A19 CDK10
